Paper: PMC13769593
Source: Rummagene, which extracts columns of genes from supplementary tables. Genes are given as human symbols even where the study used another organism, and not in the table's order.

Column: v1.xml-Table_II-Gene
Genes (18): ACAN, ADAMTS4, CD68, CDKN1A, COL1A1, DCN, DUSP1, IGFBP3, IGFBP7, INHBA, LMNA, MMP2, MMP9, MMRN1, THBS1, TIMP1, VCAN, ZFP36

Column: mmc2.docx-0-Gene
Genes (17): ACAN, ADAMTS4, CD68, CDKN1A, COL1A1, DCN, DUSP1, IGFBP3, IGFBP7, INHBA, LMNA, MMP2, MMP9, THBS1, TIMP1, VCAN, ZFP36

Column: mmc3.docx-0-Transcript_omitted
Genes (7): DUSP5, DUSP6, EGR1, FOS, IL1B, IL6, JUN

Column: mmc4.xlsx-S_vs_NS_-_Intima-Stenosed_vs_Non-stenosed_Intima
Genes (5): COMP, DUSP1, JUNB, NR4A1, TGM2

Column: mmc4.xlsx-S_vs_NS_-_Media-Stenosed_vs_Non-stenosed_Media
Genes (10): CDKN1A, DUSP1, EGR1, FBLN1, FOS, MZT2B, NR4A1, NR4A2, SOCS3, ZFP36

Column: mmc4.xlsx-S_vs_NS_-_Adventitia-Stenosed_vs_Non-stenosed_Adventitia
Genes (9): BARX2, CDKN1A, DDX4, FOCAD, KPNA3, NFKB2, NR4A3, SPP1, ZFP36

Column: mmc4.xlsx-DN_vs_NS_-_Intima-Denovo_vs_Non-stenosed_Intima
Genes (268): ACAN, ACTA2, ACTC1, ACTN1, ADAMTS2, ADRM1, AEBP1, ALCAM, ANKRD13C, ANKRD20A1, ANTXR1, ANXA1, AP2S1, APBB3, APOBEC3C, ARF4, ARHGAP23, ARPC5L, ASPN, ATL3, ATP5MF, B3GNT2, BACE1, BAG2, BCAR1, BEX3, BGN, BOLA2B, BRI3, C1QTNF5, C7, CALD1, CALR, CALU, CAVIN1, CCDC88A, CCL14, CCN1, CCN2, CCN3, CCN5, CCND1, CCNL1, CD151, CD4, CDC42EP1, CDH13, CDH2, CDKN1A, CERCAM, CHPF, CHRDL2, CKAP4, CMPK1, CNIH4, CNN3, COL12A1, COL14A1, COL18A1, COL1A1, COL1A2, COL3A1, COL4A1, COL4A2, COL5A1, COL5A2, COL8A1, COLEC12, COPS9, COX7C, COXFA4L2, CRIM1, CRIP1, CRLF1, CRYAB, CTPS1, CYB5R3, DAB2, DACT1, DCTN1, DDX56, DEGS1, DKK3, DYNLL1, EDIL3, EFEMP1, EFHD1, EIF4A1, ELN, ERCC1, ERRFI1, EVA1B, F2R, FBLN2, FBLN5, FBN1, FGFRL1, FHIP2B, FHL1, FKBP10, FLCN, FN1, FOXC2, FSTL1, FSTL3, GAS6, GATAD2A, GEM, H3C13, HDLBP, HMCN2, HNRNPA0, HSP90AB1, HSPA5, HSPB1, HSPB8, HSPH1, HTRA1, IGF1, IGFBP2, IGFBP3, IGFBP7, IGSF9B, INHBA, IP6K2, ITGA11, ITGAV, ITGB1, ITGB1BP1, ITGB5, JUND, KCNMB1, KDELR1, KIFC3, KRT18, LAMP1, LASP1, LGALS3BP, LGMN, LHFPL2, LIMD1, LMCD1, LMNA, LOX, LRP1, LRRC32, LSM4, LTBP1, LTBP2, LTBP4, MAP2K3, MAP3K7CL, MAT2A, MCAM, MCMBP, MFAP4, MFGE8, MFHAS1, MGP, MICAL2, MIF, MMP11, MMP14, MMP19, MOB4, MRPL27, MRPL51, MYH10, MYH9, MYL12A, MYL6, MYO1D, NAA30, NBN, NCBP1, NCR1, NDUFB2, NENF, NF2, NISCH, NME4, NOC2L, NOTCH3, NPNT, NPTN, NR4A1, OGN, PALM2AKAP2, PAM, PCSK6, PDIA3, PDIA5, PDLIM3, PDLIM4, PHLDA1, PHLDA3, PITX1, PKD2, PLAC9, PODN, POLR2B, POSTN, PPP1R14A, PPP4R3B, PPP6R3, PRAMEF1, PRR32, PRSS23, PRXL2B, PTTG1IP, PXDC1, RAPH1, RBM25, RCN3, RER1, RGS5, RNF168, S100A4, SCARB2, SCNM1, SDC2, SERF2, SERPINH1, SH3BGRL3, SIRAL2, SLC16A3, SLC39A14, SLC7A2, SLIT3, SOD3, SPARC, SSBP1, STK38L, SULF1, SUSD5, TAGLN, TBX2, TGFBI, TGFBR1, TGFBR3, THBS1, THBS2, TIMP2, TIMP3, TINAGL1, TMEM165, TMEM263, TMEM47, TMPO, TNFRSF12A, TPM1, TPM2, TPM4, TRA2B, UBE2B, UBN1, UFC1, UQCRQ, VAMP5, VCAN, VDAC3, VGLL3, VGLL4, VIM, VKORC1, WDFY1, ZNF669, ZNF707

Column: mmc4.xlsx-DN_vs_NS_-_Media-Denovo_vs_Non-stenosed_Media
Genes (267): ACTC1, ACTG2, ADAMTS4, ADAMTS9, AEBP1, ANTXR1, ANXA1, AP2S1, APOD, ARCN1, ARFIP2, ARFRP1, ARID5A, ARL4C, ATF3, B3GNT2, BAG2, BGN, BLOC1S1, BTG2, C1QA, C1QC, C1R, C7, CALR, CCDC50, CCDC80, CCDC92, CCL2, CCL4L2, CCN1, CCN2, CCN3, CCNL1, CD44, CD74, CDC34, CDC42EP1, CDC42SE1, CDKN1A, CEBPB, CERCAM, CFH, CHRDL1, CLU, CNN1, CNST, COL12A1, COL14A1, COL15A1, COL18A1, COL1A1, COL1A2, COL3A1, COL4A1, COL5A1, COL5A2, COL8A1, COMP, COPZ2, COX7C, CRISPLD2, CRYAB, CST3, CTSB, CTSK, CXCL12, CXCL8, DAB2, DCN, DNAJB1, DOT1L, DPT, DUSP1, ECM1, ECM2, EFCAB14, EFEMP1, EGR1, EIF4A1, ELF1, ELN, EMP1, ERGIC3, EVX1, FABP1, FAM20C, FBLN1, FBLN2, FBN1, FGFRL1, FHL2, FLNC, FN1, FOXC1, FSCN1, FSTL1, FSTL3, GCLM, GNA13, GNL3, GPNMB, GPRC5A, GPX1, H4C5, HDLBP, HIF1A, HIF3A, HLA-DQA2, HLA-DQB1, HLA-DRA, HLA-DRB1, HNRNPA0, HSPA1B, HSPA5, HSPA6, HSPB1, HSPB7, HSPB8, HTRA1, HYCC1, IER3, IFI30, IGFBP6, IGFBP7, IL1R1, IL4R, IL6, INHBA, IP6K2, ITGA2, ITGAX, ITGB2, JUNB, JUND, KLF9, LAPTM5, LMCD1, LMNA, LOX, LTBP2, LUM, MAP7D3, MARCKS, MAT2A, MCL1, MGP, MIF, MMP14, MMP2, MRPS22, MT2A, MYC, MZT2B, NDUFA13, NEK6, NENF, NNMT, NPEPL1, NR4A1, OGN, ORAI2, OSMR, OSR1, PAXX, PCOLCE, PDAP1, PDIA4, PDLIM3, PDLIM4, PFKFB3, PGS1, PHF11, PHLDA1, PITX1, PLAC9, PLAU, PLAUR, PLTP, PODN, POLR2G, PPIC, PPM1G, PPP1R14A, PPP1R18, PPP4R3B, PPT1, PRCC, PRR20A, PRR32, PRSS23, PSMB1, PTBP1, RAB21, RASSF3, RBM23, RBX1, RCAN1, RCN3, RGS12, RGS2, RNF130, RUNX1, SCNM1, SELENOH, SELENON, SERF2, SERPINE1, SERPINF1, SFRP2, SFRP4, SH3BGRL3, SHB, SIRT6, SLC1A5, SLC2A3, SLC39A14, SLIT3, SMC5, SMPD1, SMPD4, SNRPB, SOCS3, SOD3, SPARC, SPCS2, SPI1, SRGN, SRSF6, STING1, STK38L, SULF1, SULF2, SUPT7L, SURF4, SYNPO, TCEAL9, TENT5A, TGFBI, THBS1, THBS2, THY1, TIMM10, TIMP1, TMED7, TMEM11, TMEM263, TMEM41B, TNC, TNFRSF12A, TNIP1, TNS3, TOMM5, TTC9C, TUBB6, TYMP, TYROBP, UBB, UBE2H, VCAN, VEGFA, VMP1, WDFY1, YARS1, YIPF4, ZNF655, ZNF707

Column: mmc4.xlsx-DN_vs_NS_-_Adventitia-Denovo_vs_Non-stenosed_Adventitia
Genes (87): ABL1, ADAMTS4, ADAMTS9, ANKRD20A1, ARCN1, C1R, C5AR1, CCDC80, CCL2, CCN1, CCNL1, CD14, CDKN1A, CEBPB, CERCAM, CFD, COL18A1, COL1A1, COL1A2, COL3A1, COL8A1, CXCL8, DNAJB1, DUSP1, EFEMP2, ELN, EMP1, FBLN2, FBN1, FN1, FOSL2, FOXC1, FYCO1, GPN3, HNRNPCL4, HSPA1A, HSPA1B, HSPA6, HSPB1, IER3, ITGA11, ITGB2, JUND, KDM6B, LARP4, LMCD1, LYZ, MAFF, MAT2A, MED8, METRNL, MGP, MT2A, MYC, NAA30, NR4A1, NR4A3, OR5H15, PALM2AKAP2, PDAP1, PDIA4, PFN1, PGAM4, PLAU, PPIAL4A, RCAN1, RGS2, RHOB, RRBP1, RUNX1, SERPINE1, SERPINF1, SERPINH1, SFRP2, SFRP4, SLC2A3, SOCS3, SPARC, SPDYE2, SULF1, TFDP1, TGFBI, THBS1, TMEM259, TPRG1L, VCAN, ZNF469

Column: mmc4.xlsx-DN_vs_S_-_Intima-Denovo_vs_Stenosed_Intima
Genes (262): ACAN, ACTA2, ADAMTS2, ADCY7, ADRM1, AEBP1, AHCY, ALCAM, ANTXR1, ANXA1, AP2S1, APEX1, ARCN1, ARHGEF15, ARID2, ARPC5, ARPC5L, ASPN, ATL3, ATXN10, B3GNT2, BAG2, BEX3, BOLA2B, BRI3, C1GALT1C1, C1QA, C1QTNF5, C3, C7, CALR, CAVIN1, CCDC88A, CCL14, CCN1, CCN2, CCN5, CCND1, CCNL1, CD4, CD99L2, CDC34, CDC42EP1, CERCAM, CFAP97, CFHR1, CKAP4, CMPK1, CNIH4, COL12A1, COL1A1, COL1A2, COL3A1, COL4A1, COL4A2, COL5A1, COL5A2, COL8A1, COPS3, COPS9, COX7C, COXFA4L2, CRIM1, CRTC2, CTPS1, DACT1, DARS1, DCTN1, DDAH2, DDX4, DDX56, DEGS1, DES, DHRS1, EDIL3, EFEMP1, EHD2, EIF6, ELN, ENSA, ERH, ERRFI1, EVA1B, F2R, FAT1, FBN1, FKBP10, FKBP11, FLCN, FN1, FOXC2, FSTL1, FSTL3, GAGE1, GEM, GNG10, GNG5, GOLGA2, GPX1, H4C9, HDLBP, HLA-DQA2, HMCN2, HNRNPA0, HOMER3, HSPA5, HSPB1, HSPB8, HTRA1, IFI6, IGFBP2, IGFBP3, IGFBP7, IKBIP, INHBA, IP6K2, ISG15, ITGA11, ITGAV, ITGB1BP1, ITGB2, ITSN1, KCNMB1, KDELR1, KLF9, KRT18, LASP1, LGALS3BP, LGMN, LHFPL2, LIMD1, LOX, LRRC37B, LTBP1, MAEA, MAP3K7CL, MARCKS, MAT2A, MCMBP, MCTS1, MED28, METTL9, MFGE8, MFHAS1, MGP, MICAL2, MIF, MMP11, MMP14, MMP19, MPHOSPH8, MRPL13, MRPL27, MRPL51, MYL12A, MYL6, NAA30, NBN, NCR1, NDUFB1, NDUFB2, NENF, NF2, NFKB2, NISCH, NME4, NOC2L, NPNT, NRDC, OGN, OSBP, OSR1, P2RX1, PALM2AKAP2, PAM, PARVB, PCOLCE, PDIA3, PDIA4, PDIA5, PELO, PHC1, PHLDA1, PHLDA3, PITX1, POLR2B, POSTN, PPIC, PPP1R14A, PPT1, PRAMEF1, PRKG1, PRSS23, PRXL2B, PSMD11, PTGR1, PXDC1, RAPH1, RBL2, RBM25, RBX1, RCN3, RER1, RGS5, RNF40, S100A4, SAP18, SCARB2, SCNM1, SELENOS, SERF2, SERPINE1, SERPINH1, SF3B5, SF3B6, SIRAL2, SLC7A2, SLC8B1, SLIT3, SMN1, SMS, SPARC, SPARCL1, SQOR, SUSD2, SUSD5, SYP, TAGLN, TGFB3, TGFBI, TGFBR1, TGFBR3, THBS1, THBS2, TIMP3, TINAGL1, TMEM165, TMEM263, TMPO, TNC, TNFRSF12A, TPM2, TPM4, TYROBP, UFC1, UPF2, UQCC5, UQCRQ, VAMP5, VCAN, VDAC3, VGLL3, VGLL4, VKORC1, VPS51, WDFY1, WDR82, YIF1A, ZDHHC16, ZNF428, ZNF669, ZNF707

Column: mmc4.xlsx-DN_vs_S_-_Media-Denovo_vs_Stenosed_Media
Genes (226): ACAN, ACTC1, ADAMTS4, AEBP1, AKNA, ANGPTL2, ANKRD20A1, ANTXR1, ANXA1, ARAF, ARCN1, ARFIP2, ARFRP1, ATOX1, BAG2, BGN, BLOC1S1, BOLA2B, C1QA, C1QB, C1QC, C1R, CAPN1, CCDC80, CCL2, CCN1, CCN2, CCN3, CD4, CD44, CD74, CDC34, CDC42EP1, CDC42SE1, CEBPB, CERCAM, CERS4, CFH, CFL1, CHRDL1, CNN1, CNN3, COL12A1, COL14A1, COL15A1, COL18A1, COL1A1, COL1A2, COL3A1, COL4A1, COL8A1, COMP, COPS9, COX7C, COX8A, CPQ, CSK, CST3, CXCL12, CXCL8, DAB2, DDAH2, DGKZ, DNAJC5, DPY30, ECM1, ECM2, EFEMP1, ELF1, ELN, FAM168B, FKBP11, FLNC, FN1, FRZB, FSCN1, GCLM, GGT5, GNA13, GNG12, GPNMB, GPRC5A, GPX1, GTF2H1, H3-3B, H3C2, H4C12, HDLBP, HLA-DQB1, HLA-DRA, HLA-DRB1, HMOX1, HNRNPA0, HSPA1B, HSPA5, HSPB1, HSPB6, HSPB8, HTRA1, HYCC1, IGFBP4, IGFBP6, IGFBP7, IL32, INHBA, IP6K2, ITGAX, ITGB2, KCNMB1, KLF9, KRTAP10-10, LAMA2, LHFPL2, LILRB3, LMCD1, LMNA, LOX, LRRC59, LSM1, LSM4, LTBP2, LUM, MAF, MAP7D3, MARCKS, MEA1, MGP, MIF, MMP14, MMP2, MRPS23, MT2A, MYC, NAA30, NDUFC1, NENF, NPEPL1, ORAI2, OSMR, OSR1, PARVB, PDAP1, PDIA3, PDIA4, PDLIM3, PDLIM4, PGM5, PHLDA1, PITX1, PKM, PLAC9, PLAU, PLEKHM2, PLTP, PODN, POLR2G, POSTN, PPIC, PPP1R14A, PPP1R18, PREP, PRKACB, PRR20A, PRSS23, PTGDS, RAB21, RASSF3, RBM23, RBX1, RCN3, REPIN1, RGS12, RNF130, RUNX1, SCNM1, SEC22B, SELENOP, SERF2, SERPINE1, SERPINF1, SFRP2, SFRP4, SH3BGRL3, SHB, SIRT6, SMC5, SMPD1, SMPD4, SNRPB, SNX18, SOD3, SPARC, SPI1, SSNA1, STING1, STK38L, STMP1, SULF1, TAF13, TAPBP, TGFBI, THBS1, THBS2, TIMP1, TMED7, TMEM11, TMEM259, TMEM263, TMEM41B, TNC, TNIP1, TOMM5, TPM2, TRAPPC4, TSFM, TSPAN4, TYROBP, UBB, URM1, VCAN, VEGFA, VMP1, VSIG4, WDFY1, ZNF655, ZNF707

Column: mmc4.xlsx-DN_vs_S_-_Adventitia-Denovo_vs_Stenosed_Adventitia
Genes (22): ANKRD30BL, AQP1, ARCN1, AXDND1, C4B, COX6A1, DAB2, ELN, FLNC, FOXC1, HNRNPA0, HSPB1, ITGB2, KPNA3, LYZ, MARCKS, NAA30, PALM2AKAP2, PRSS23, RHOB, SHC1, VMA21
